Paper: PMC8388398
Gene lists read by software from the paper's tables and supplementary files (Rummagene). Names were converted to human gene symbols, whatever the organism studied; row order is not kept.

Column: animals-11-02269.nxml--Items
Caption: designed using Primer Express Software v3.0.1 (Applied Biosystems) or by reference to previous studies (**Table 2**)  Gene-specific primer sequences of tight junction protein and inflammatory cytokine genes in the ileal tissueCLDN1CLDN2CLDN3CLDN4OCLNMUC1IL-1βIL-6INF-γTNF-αMCP118S rRNA
Genes (8): CCL2, CLDN1, CLDN2, CLDN3, CLDN4, IL6, MUC1, OCLN
